Paper: PMC6805895 (part 2 of 3)
Gene lists read by software from the paper's tables and supplementary files (Rummagene). Names were converted to human gene symbols, whatever the organism studied; row order is not kept.

Column: 41467_2019_12270_MOESM5_ESM.xlsx-Sheet1-Unnamed_44
Caption: pathways, 30 of which contain more than 10 molecules in the sequence (Supplementary Data **2**)  Supplementary Data 2
Genes (18): NFKBIB, TGFB1, PSMB6, TGFBR2, ZAP70, CD40, JUNB, HLA-DPB1, BATF3, MYD88, ARF6, IL13RA1, IL15, NFKBIA, GZMA, PPARG, CXCL8, HLA-DOB

Column: 41467_2019_12270_MOESM5_ESM.xlsx-Sheet1-Unnamed_45
Caption: pathways, 30 of which contain more than 10 molecules in the sequence (Supplementary Data **2**)  Supplementary Data 2
Genes (20): MMP9, ATF1, SMAD2, TGFB2, PLA2G2A, NFKBIE, PPP3CA, KDM6B, PSMB7, NOS2, IL12B, JUND, PIK3CA, HLA-DPB1, CCL18, HLA-DRB4, CCL24, FOS, GZMB, NFKBIB

Column: 41467_2019_12270_MOESM5_ESM.xlsx-Sheet1-Unnamed_46
Caption: pathways, 30 of which contain more than 10 molecules in the sequence (Supplementary Data **2**)  Supplementary Data 2
Genes (20): KLRK1, IL1RN, MAPK11, PSMB8, LAT, KLF4, TGFB3, ITGB2, PRMT5, NFKBIE, PRKAG2, CXCL10, PPP3CB, CHUK, SMAD3, TRAF2, HLA-DPA1, ATF3, MMP9, HLA-DRB5

Column: 41467_2019_12270_MOESM5_ESM.xlsx-Sheet1-Unnamed_47
Caption: pathways, 30 of which contain more than 10 molecules in the sequence (Supplementary Data **2**)  Supplementary Data 2
Genes (18): NFKBIA, PPARG, VEGFA, PPP3CC, IRF5, HIF1A, ATF2, TNF, FOS, SOCS1, FASLG, PIK3R1, IRF1, MAPK12, TGFBR2, IL10, PSMB9, IL12A

Column: 41467_2019_12270_MOESM5_ESM.xlsx-Sheet1-Unnamed_48
Caption: pathways, 30 of which contain more than 10 molecules in the sequence (Supplementary Data **2**)  Supplementary Data 2
Genes (19): CSF2RA, PSMB10, IFNA1, PIK3R1, SMAD3, FOSB, FASLG, PPP3R1, CXCL2, RBCK1, PRF1, STAT6, IL15, HLA-DRB3, HIF1A, HLA-DMB, EPAS1, ECSIT, MAPK13

Column: 41467_2019_12270_MOESM5_ESM.xlsx-Sheet1-Unnamed_49
Caption: pathways, 30 of which contain more than 10 molecules in the sequence (Supplementary Data **2**)  Supplementary Data 2
Genes (18): PRKAR1B, STAT3, HLA-DRB1, IL12A, PSMC1, H3C2, FOS, MAPK14, CD163, IL1A, IL2RA, FOSL1, HLA-DQA1, SOCS3, PRKCQ, IFNA2, PPP3CA, IL6

Column: 41467_2019_12270_MOESM5_ESM.xlsx-Sheet1-Unnamed_50
Caption: pathways, 30 of which contain more than 10 molecules in the sequence (Supplementary Data **2**)  Supplementary Data 2
Genes (19): HLA-DRB3, NOS2, PPP3R2, BCL3, IDO1, LGALS3, STAT5B, IFNA4, CYTH1, CXCL10, H3C3, PSMC2, FOSL2, FLT1, IL1RN, IL18R1, MYC, IL23A, CXCL8

Column: 41467_2019_12270_MOESM5_ESM.xlsx-Sheet1-Unnamed_51
Caption: pathways, 30 of which contain more than 10 molecules in the sequence (Supplementary Data **2**)  Supplementary Data 2
Genes (17): IL18R1, IRF1, PSMC3, HLA-DQB2, IL4, HLA-DMA, HCK, MIF, SOCS3, TIMP3, CREB1, ITGAX, STAT5A, AKT2, MAF, IFNA5, HMGB1

Column: 41467_2019_12270_MOESM5_ESM.xlsx-Sheet1-Unnamed_52
Caption: pathways, 30 of which contain more than 10 molecules in the sequence (Supplementary Data **2**)  Supplementary Data 2
Genes (15): HLA-DRB5, IRF1, EPAS1, H3C1, RNF31, PLA2G4A, IFNG, MAFB, CD40, IFNA6, IRF8, IL18RAP, IL13RA2, PSMC4, IL1RN

Column: 41467_2019_12270_MOESM5_ESM.xlsx-Sheet1-Unnamed_53
Caption: pathways, 30 of which contain more than 10 molecules in the sequence (Supplementary Data **2**)  Supplementary Data 2
Genes (14): CD163, IFNA7, HLA-DRB4, LTF, IFNA8, MYD88, MAFA, CD14, ADCY4, H3C7, SHARPIN, TNF, IGL, PSMC5

Column: 41467_2019_12270_MOESM5_ESM.xlsx-Sheet1-Unnamed_54
Caption: pathways, 30 of which contain more than 10 molecules in the sequence (Supplementary Data **2**)  Supplementary Data 2
Genes (15): IGK, CCL2, PSMC6, H3C8, RBCK1, MRC1, CSF2, BIRC2, HLA-E, MICB, MAFG, ADCY5, IFNA8, BATF2, IRAK1

Column: 41467_2019_12270_MOESM5_ESM.xlsx-Sheet1-Unnamed_55
Caption: pathways, 30 of which contain more than 10 molecules in the sequence (Supplementary Data **2**)  Supplementary Data 2
Genes (15): HMGB1, TBX21, TRAF6, CCL18, ADCY6, BATF3, H3C4, MAOA, TNF, MAFK, IFNA10, IFNB1, HLA-DPA1, PSMD1, IGH

Column: 41467_2019_12270_MOESM5_ESM.xlsx-Sheet1-Unnamed_56
Caption: pathways, 30 of which contain more than 10 molecules in the sequence (Supplementary Data **2**)  Supplementary Data 2
Genes (15): ADCY7, TLR2, CCL3, RNF31, IRAK4, IFNA13, NFAT5, ALOX15, H3C6, MAFF, TGFB1, LY96, CCL19, PSMD2, FOS

Column: 41467_2019_12270_MOESM5_ESM.xlsx-Sheet1-Unnamed_57
Caption: pathways, 30 of which contain more than 10 molecules in the sequence (Supplementary Data **2**)  Supplementary Data 2
Genes (14): SOCS1, FOSB, IFNA14, IFNA1, TLR2, RELA, H3C12, PSMD3, INPP5D, PPARG, NFKB1, TLR4, HCK, NRL

Column: 41467_2019_12270_MOESM5_ESM.xlsx-Sheet1-Unnamed_58
Caption: pathways, 30 of which contain more than 10 molecules in the sequence (Supplementary Data **2**)  Supplementary Data 2
Genes (14): MAPK14, TLR4, ATF1, ADCY1, PLD1, TBX21, IFNA7, LY96, PSMD4, KDM6B, MIF, IFNA16, EPAS1, SOCS1

Column: 41467_2019_12270_MOESM5_ESM.xlsx-Sheet1-Unnamed_59
Caption: pathways, 30 of which contain more than 10 molecules in the sequence (Supplementary Data **2**)  Supplementary Data 2
Genes (14): SOCS1, PSMD5, IRF1, TGFB3, PLD2, ATF2, JUN, HLA-DQB1, IFNA6, IFNA17, H3C1, ADCY2, TIRAP, H3C10

Column: 41467_2019_12270_MOESM5_ESM.xlsx-Sheet1-Unnamed_60
Caption: pathways, 30 of which contain more than 10 molecules in the sequence (Supplementary Data **2**)  Supplementary Data 2
Genes (13): NRL, ATF3, MAPK10, H3C2, TNFSF10, PSMD6, IFNA21, LY96, JUNB, H3C11, IRF1, IFNA5, HLA-DRB5

Column: 41467_2019_12270_MOESM5_ESM.xlsx-Sheet1-Unnamed_61
Caption: pathways, 30 of which contain more than 10 molecules in the sequence (Supplementary Data **2**)  Supplementary Data 2
Genes (12): MAPK11, BATF, IFNA4, IFNB1, RELA, IL18, SYK, H3C3, JUND, PSMD7, TNFRSF1A, CD14

Column: 41467_2019_12270_MOESM5_ESM.xlsx-Sheet1-Unnamed_62
Caption: pathways, 30 of which contain more than 10 molecules in the sequence (Supplementary Data **2**)  Supplementary Data 2
Genes (13): RIPK1, IL10, ADCY3, BATF2, H3C4, CXCL1, IRAK3, MAPK12, PRMT5, GRB2, PSMD8, EPAS1, IFNAR1

Column: 41467_2019_12270_MOESM5_ESM.xlsx-Sheet1-Unnamed_63
Caption: pathways, 30 of which contain more than 10 molecules in the sequence (Supplementary Data **2**)  Supplementary Data 2
Genes (14): IRAK2, PSMD9, PIP5K1A, IRF8, CCR7, H3C6, MAPK14, IFNA21, BATF3, IFNAR2, JDP2, FOSB, IL13RA1, TNF

Column: 41467_2019_12270_MOESM5_ESM.xlsx-Sheet1-Unnamed_64
Caption: pathways, 30 of which contain more than 10 molecules in the sequence (Supplementary Data **2**)  Supplementary Data 2
Genes (14): IL2RG, IRF8, HLA-DOA, MAP3K7, H3C7, PLCG2, PSMD10, FOSL1, IL1A, JDP2, ADCY9, MYC, IRF1, GSK3A

Column: 41467_2019_12270_MOESM5_ESM.xlsx-Sheet1-Unnamed_65
Caption: pathways, 30 of which contain more than 10 molecules in the sequence (Supplementary Data **2**)  Supplementary Data 2
Genes (14): ADCY1, MAPK8, TAB2, FOSL2, HLA-DOB, PSMD11, IRS2, IL1B, TLR4, H3C8, JDP2, SOCS3, IRF9, INPP5D

Column: 41467_2019_12270_MOESM5_ESM.xlsx-Sheet1-Unnamed_66
Caption: pathways, 30 of which contain more than 10 molecules in the sequence (Supplementary Data **2**)  Supplementary Data 2
Genes (12): MAOA, MAPK9, ADCY2, IFNA2, IRF1, PLCG1, NRL, H3C10, PSMD12, MAF, GSK3B, IFNB1

Column: 41467_2019_12270_MOESM5_ESM.xlsx-Sheet1-Unnamed_67
Caption: pathways, 30 of which contain more than 10 molecules in the sequence (Supplementary Data **2**)  Supplementary Data 2
Genes (13): CSF2, CXCL8, HLA-DPA1, MAPK10, H3C11, PRKAR2B, TNF, AKT1, PSMD13, MAFB, TLR2, ADCY3, FLT3

Column: 41467_2019_12270_MOESM5_ESM.xlsx-Sheet1-Unnamed_68
Caption: pathways, 30 of which contain more than 10 molecules in the sequence (Supplementary Data **2**)  Supplementary Data 2
Genes (14): NLRP3, MAFA, H3C12, PRKACA, CCR7, VEGFA, HLA-DOA, TNFRSF1A, VAV1, CHUK, ADCY8, MAPK11, PSMD14, IL10

Column: 41467_2019_12270_MOESM5_ESM.xlsx-Sheet1-Unnamed_69
Caption: pathways, 30 of which contain more than 10 molecules in the sequence (Supplementary Data **2**)  Supplementary Data 2
Genes (13): IL4, HLA-DOB, MAPK12, JDP2, SOCS2, CD80, ADCY4, PRKAG1, IKBKB, HLA-DMB, PSME1, H3C15, MAFG

Column: 41467_2019_12270_MOESM5_ESM.xlsx-Sheet1-Unnamed_70
Caption: pathways, 30 of which contain more than 10 molecules in the sequence (Supplementary Data **2**)  Supplementary Data 2
Genes (13): CD83, PSME2, H3C14, CD247, ADCY5, HLA-DRB1, CIITA, IRF9, MAFK, IKBKG, MAF, MAPK13, CD163

Column: 41467_2019_12270_MOESM5_ESM.xlsx-Sheet1-Unnamed_71
Caption: pathways, 30 of which contain more than 10 molecules in the sequence (Supplementary Data **2**)  Supplementary Data 2
Genes (12): MAPK14, HLA-DQA2, IRF8, HLA-DPA1, MAFF, IL13, MAF, PSME3, H3C13, CD86, BATF2, ADCY6

Column: 41467_2019_12270_MOESM5_ESM.xlsx-Sheet1-Unnamed_72
Caption: pathways, 30 of which contain more than 10 molecules in the sequence (Supplementary Data **2**)  Supplementary Data 2
Genes (13): H3-3A, HLA-DMB, HLA-DMA, MAPK3, BATF3, CSF1, PSME4, TNF, ADCY7, PTGS2, BATF2, EPAS1, NRL

Column: 41467_2019_12270_MOESM5_ESM.xlsx-Sheet1-Unnamed_73
Caption: pathways, 30 of which contain more than 10 molecules in the sequence (Supplementary Data **2**)  Supplementary Data 2
Genes (12): ATF1, PRKAR1A, IRS2, PSMF1, IDO1, MAPK1, H3-3B, CXCL8, BATF3, ADCY9, HLA-DQA1, MAPK8

Column: 41467_2019_12270_MOESM5_ESM.xlsx-Sheet1-Unnamed_74
Caption: pathways, 30 of which contain more than 10 molecules in the sequence (Supplementary Data **2**)  Supplementary Data 2
Genes (11): HLA-DQA2, ADCY10, MAPK9, PPP3CB, ATF2, ARL8B, IRF4, HLA-DOB, ATF1, FOSL1, TBX21

Column: 41467_2019_12270_MOESM5_ESM.xlsx-Sheet1-Unnamed_75
Caption: pathways, 30 of which contain more than 10 molecules in the sequence (Supplementary Data **2**)  Supplementary Data 2
Genes (11): IL5, FOSL2, MAF, TGFB1, GSK3A, HLA-DMA, MAPK10, PPP3CC, PDK1, CD74, ATF3

Column: 41467_2019_12270_MOESM5_ESM.xlsx-Sheet1-Unnamed_76
Caption: pathways, 30 of which contain more than 10 molecules in the sequence (Supplementary Data **2**)  Supplementary Data 2
Genes (10): MAPK11, MAPK8, HLA-DMA, IL4, ATF2, SOCS2, BATF2, BATF, ATF1, GSK3B

Column: 41467_2019_12270_MOESM5_ESM.xlsx-Sheet1-Unnamed_77
Caption: pathways, 30 of which contain more than 10 molecules in the sequence (Supplementary Data **2**)  Supplementary Data 2
Genes (9): BATF3, BATF2, GRB2, HLA-DMB, MAPK9, MAPK12, ARG1, CREB1, LCK

Column: 41467_2019_12270_MOESM5_ESM.xlsx-Sheet1-Unnamed_78
Caption: pathways, 30 of which contain more than 10 molecules in the sequence (Supplementary Data **2**)  Supplementary Data 2
Genes (8): ATF3, JUND, BATF3, HLA-DMA, MAPK13, TGFB1, HLA-DOA, ARG1

Column: 41467_2019_12270_MOESM5_ESM.xlsx-Sheet1-Unnamed_79
Caption: pathways, 30 of which contain more than 10 molecules in the sequence (Supplementary Data **2**)  Supplementary Data 2
Genes (7): LTF, MAF, JDP2, MAPK14, ATF2, HLA-DOB, ATF1

Column: 41467_2019_12270_MOESM5_ESM.xlsx-Sheet1-Unnamed_80
Caption: pathways, 30 of which contain more than 10 molecules in the sequence (Supplementary Data **2**)  Supplementary Data 2
Genes (5): IRAK3, HLA-DPA1, H3C14, ECSIT, HLA-DQA1

Column: 41467_2019_12270_MOESM6_ESM.xlsx-Sheet1-Unnamed_2
Caption: Inhibition of Tumor Recognition, Immune Suppression, Tumor Growth and Core Inhibition meta-modules (Figs. 1, **3**)  Supplementary Data 3
Genes (24): PRKCI, BATF, LGALS3, IL4R, KLRB1, IFNAR2, TGFB1, CCL2, HMGB1, MFGE8, FCER1G, MMP14, CD74, NFATC1, CD274, NCF2, BAG6, TAP1, PPP3R2, MRC1, ITGAX, ACTA2, PROS1, FCAR

Column: 41467_2019_12270_MOESM6_ESM.xlsx-Sheet1-Unnamed_3
Caption: Inhibition of Tumor Recognition, Immune Suppression, Tumor Growth and Core Inhibition meta-modules (Figs. 1, **3**)  Supplementary Data 3
Genes (27): IFNAR1, NFATC2, PRKAG1, HDAC3, CCL3, MRC2, FCGR3A, LILRB4, NCF1, RAET1E, H3C4, MFGE8, CRP, NCF2, TAP2, HDAC1, STAB2, IL12B, PECAM1, KLRD1, TGFB1, PPP3R1, IL1RN, KLRB1, CD276, CSF2RB, FCER1A

Column: 41467_2019_12270_MOESM6_ESM.xlsx-Sheet1-Unnamed_4
Caption: Inhibition of Tumor Recognition, Immune Suppression, Tumor Growth and Core Inhibition meta-modules (Figs. 1, **3**)  Supplementary Data 3
Genes (28): MMP10, TAP2, ITGA4, FCGR3A, FCER2, ACTA1, CTNNA3, CD33, NCF1, TYK2, MFGE8, STAB1, CD1C, IKBKB, ACTG1, IGL, IL12A, ELANE, PROS1, RAC2, HLA-C, TBX21, NCR3LG1, NFATC3, TGFB2, LGALS9, PRKAG3, NCR1

Column: 41467_2019_12270_MOESM6_ESM.xlsx-Sheet1-Unnamed_5
Caption: Inhibition of Tumor Recognition, Immune Suppression, Tumor Growth and Core Inhibition meta-modules (Figs. 1, **3**)  Supplementary Data 3
Genes (30): CCL7, ACTA1, IL15, FCGR3B, FCER2, CD36, ENPP3, PRKAG2, ITGA5, IDO1, NCF2, CD1C, AKT1, CD34, FCER1A, NCF4, CXCR1, HLA-C, TGFB3, PRKAG1, CD1A, HLA-B, ACTG1, IKBKB, IL12RB2, NFATC4, IL23A, NCR3LG1, TNFRSF14, HIF1A

Column: 41467_2019_12270_MOESM6_ESM.xlsx-Sheet1-Unnamed_6
Caption: Inhibition of Tumor Recognition, Immune Suppression, Tumor Growth and Core Inhibition meta-modules (Figs. 1, **3**)  Supplementary Data 3
Genes (30): KIT, AKT2, VTCN1, CD226, FCGR3B, NCF2, IL10RA, ACTG1, FYN, PTGS2, FADD, CTNNB1, CSF2, CCL4, CD163, AKT1, ITGAV, CD80, MMP10, ACTC1, ADCY8, TBX21, CD1A, PSMF1, HLA-G, FCER2, CD36, KIR2DL3, ARG1, SUMO4

Column: 41467_2019_12270_MOESM6_ESM.xlsx-Sheet1-Unnamed_7
Caption: Inhibition of Tumor Recognition, Immune Suppression, Tumor Growth and Core Inhibition meta-modules (Figs. 1, **3**)  Supplementary Data 3
Genes (28): HLA-E, FCGR2C, IL10, STING1, CD226, PSMF1, CD33, PVR, MMP11, SH2D1A, CLEC4C, PDCD1LG2, IL10RB, TNFSF8, MAFK, NFKBIZ, OSBPL1A, AKT3, AKT2, ARG2, KIR2DL1, CCL5, IFNA13, FOSB, CD68, CXCR2, CD14, MICB

Column: 41467_2019_12270_MOESM6_ESM.xlsx-Sheet1-Unnamed_8
Caption: Inhibition of Tumor Recognition, Immune Suppression, Tumor Growth and Core Inhibition meta-modules (Figs. 1, **3**)  Supplementary Data 3
Genes (29): MICA, ICOSLG, CD34, NCF1, MAFA, CD209, IFNA10, JUNB, CD40, P2RX7, SPI1, IL1R1, NECTIN2, IL3RA, NCF4, B2M, TUBB, CD14, KIR2DL4, FUT4, IL13, CD244, RAC1, AKT3, HLA-E, FCGR3A, MMP12, TGFB1, PTGS2

Column: 41467_2019_12270_MOESM6_ESM.xlsx-Sheet1-Unnamed_9
Caption: Inhibition of Tumor Recognition, Immune Suppression, Tumor Growth and Core Inhibition meta-modules (Figs. 1, **3**)  Supplementary Data 3
Genes (27): IFNA17, SMAD4, FCGR3B, CSF1, KIR3DS1, MMP13, NOS2, CD244, ACTC1, FCER1G, CD14, MAFB, FCGR1A, PECAM1, IFNAR2, MYL6, CD86, CREBBP, SPN, TBK1, AGER, ITGAM, JUND, ICAM3, FUT4, MBL2, IKBKG

Column: 41467_2019_12270_MOESM6_ESM.xlsx-Sheet1-Unnamed_10
Caption: Inhibition of Tumor Recognition, Immune Suppression, Tumor Growth and Core Inhibition meta-modules (Figs. 1, **3**)  Supplementary Data 3
Genes (25): CD209, MICB, CYBB, C5AR2, TUBB3, MIF, HIF1A, NCAM1, FGR, TNFSF10, IKBKG, CANX, LILRB1, ITGAM, SPI1, OSBPL1A, MMP19, IFNB1, IFNA16, ALOX15, CEACAM8, TBK1, ICAM2, ETS1, ANPEP

Column: 41467_2019_12270_MOESM6_ESM.xlsx-Sheet1-Unnamed_11
Caption: Inhibition of Tumor Recognition, Immune Suppression, Tumor Growth and Core Inhibition meta-modules (Figs. 1, **3**)  Supplementary Data 3
Genes (26): S1PR3, PSMB10, IRF8, CD247, INHBA, KIR2DL2, MAOA, MAP3K8, IL6, IFNA13, PPARG, MICA, HGF, IL6ST, CCR2, NCAM1, FLT1, MAFF, PRKAR2A, B2M, MME, FCGR3B, CD14, LGALS3, ICAM1, IRAK4

Column: 41467_2019_12270_MOESM6_ESM.xlsx-Sheet1-Unnamed_12
Caption: Inhibition of Tumor Recognition, Immune Suppression, Tumor Growth and Core Inhibition meta-modules (Figs. 1, **3**)  Supplementary Data 3
Genes (30): CDH4, S1PR2, CEACAM8, TUBA4A, DUSP1, IFNA10, IFNAR1, CD247, CALM2, SP1, MAP3K8, IL1A, IL1RN, MAFG, SH3BP2, FLT1, CYBA, INHBA, IL3RA, C5AR1, ARHGEF2, MSR1, ALOX15, CDH1, CD36, ITGB1, IFNA14, IRF5, HSPA1A, TUBB

Column: 41467_2019_12270_MOESM6_ESM.xlsx-Sheet1-Unnamed_13
Caption: Inhibition of Tumor Recognition, Immune Suppression, Tumor Growth and Core Inhibition meta-modules (Figs. 1, **3**)  Supplementary Data 3
Genes (27): TYROBP, CDH2, MIF, ETS1, RAET1E, IL4, MAFK, CRKL, S1PR1, SUMO1, THBS1, MYL9, IFNG, ITGAM, CRK, IFNA17, PSD4, MYL6, HLA-B, IL1B, IRF4, CD8A, CCR5, PTPN11, CALM2, MRC1, PRKCH

Column: 41467_2019_12270_MOESM6_ESM.xlsx-Sheet1-Unnamed_14
Caption: Inhibition of Tumor Recognition, Immune Suppression, Tumor Growth and Core Inhibition meta-modules (Figs. 1, **3**)  Supplementary Data 3
Genes (30): JAK1, SP1, CDH4, MICB, PTGS2, TNFRSF14, GATA3, CCR7, S1PR5, IFNA2, THBD, EGF, CEBPB, HLA-DPB1, LY96, CDH2, IDO1, FCER1G, ADCY10, CALM1, CRKL, HDAC5, FGR, GRB2, TNFSF10, ITGB3, FCGR1A, PIAS1, CDH1, IFNA16

Column: 41467_2019_12270_MOESM6_ESM.xlsx-Sheet1-Unnamed_15
Caption: Inhibition of Tumor Recognition, Immune Suppression, Tumor Growth and Core Inhibition meta-modules (Figs. 1, **3**)  Supplementary Data 3
Genes (29): ABL1, MICA, PRMT5, CALM1, IRF3, HCK, LY75, LILRB4, LYN, CEBPA, IL18RAP, VTCN1, TYK2, PIK3CA, UBE2I, ITGB2, CTSL, IFNA4, SOS1, IDO1, CDH1, KLRC1, TBX21, HDC, IFNA14, IL4, S1PR4, TUBA3C, TIMP2

Column: 41467_2019_12270_MOESM6_ESM.xlsx-Sheet1-Unnamed_16
Caption: Inhibition of Tumor Recognition, Immune Suppression, Tumor Growth and Core Inhibition meta-modules (Figs. 1, **3**)  Supplementary Data 3
Genes (31): FCER1A, PIK3CB, FCAR, LGALS3, KLRF1, SUMO1, TIMP1, IL5, ARL14EP, MICB, SOS2, NFAT5, C4B, RUNX1, TUBA3E, IFNA5, IFNG, HLX, MYC, PTGER4, TYK2, TUBA4A, MAFA, SIRPA, ITGB5, HDC, PIK3CA, IL21, LILRB1, LYN, FLT1

Column: 41467_2019_12270_MOESM6_ESM.xlsx-Sheet1-Unnamed_17
Caption: Inhibition of Tumor Recognition, Immune Suppression, Tumor Growth and Core Inhibition meta-modules (Figs. 1, **3**)  Supplementary Data 3
Genes (30): PIK3CB, FCGR2A, MAFB, SUMO2, CEBPD, IL5, CX3CL1, NLRP3, JAK2, MYL9, KIR3DL1, IFNA6, KIR3DS1, SUMO3, IRF1, CANX, STAT6, TNF, PRKCA, CD80, MAP3K1, MYL12A, HDC, FCER1G, HLA-DRB3, SOCS1, S1PR2, IRF9, GAB2, HCK

Column: 41467_2019_12270_MOESM6_ESM.xlsx-Sheet1-Unnamed_18
Caption: Inhibition of Tumor Recognition, Immune Suppression, Tumor Growth and Core Inhibition meta-modules (Figs. 1, **3**)  Supplementary Data 3
Genes (28): IL2RG, KIR2DL3, S1PR1, STAT3, IRF5, SOCS3, KIR3DL1, IL18, CTSB, SUMO2, WASF2, PRKCB, FGR, TYROBP, TGFB1, CBL, IL12RB2, MAP3K1, IGK, MSR1, SUMO3, CSF3, PIK3CD, KIR2DL1, TYK2, IFNA7, MAFF, CX3CR1

Column: 41467_2019_12270_MOESM6_ESM.xlsx-Sheet1-Unnamed_19
Caption: Inhibition of Tumor Recognition, Immune Suppression, Tumor Growth and Core Inhibition meta-modules (Figs. 1, **3**)  Supplementary Data 3
Genes (27): KIR2DL1, OSM, ARHGEF2, CSF3, HLX, IFNA8, MAFG, KLF4, STAT1, MAP3K7, PTGER2, THBS1, ICOSLG, SYK, SOCS2, PRKCE, FN1, IGH, ADGRB1, SUMO4, TUBA3C, KIR2DS4, HLA-DRB1, PIK3CD, STAT6, IGL, CD86

Column: 41467_2019_12270_MOESM6_ESM.xlsx-Sheet1-Unnamed_20
Caption: Inhibition of Tumor Recognition, Immune Suppression, Tumor Growth and Core Inhibition meta-modules (Figs. 1, **3**)  Supplementary Data 3
Genes (29): H3-3B, KIR2DS2, TUBA1C, CSF1R, CTSD, MAP3K7, CXCR2, ITGB3, CYTH1, KLRF1, KIR2DL2, PIK3CG, TUBA3E, IFNA10, GATA1, STAT3, HMOX1, TBL1XR1, IFNA2, PTPN11, S1PR4, IGK, PRKCH, PYCARD, PRKCD, FCER2, FLT1, PSMB10, CD276

Column: 41467_2019_12270_MOESM6_ESM.xlsx-Sheet1-Unnamed_21
Caption: Inhibition of Tumor Recognition, Immune Suppression, Tumor Growth and Core Inhibition meta-modules (Figs. 1, **3**)  Supplementary Data 3
Genes (28): STAT1, KIR3DS1, ITGB2, PRKCQ, IFI30, ARPC1A, IGH, RAF1, STAT6, FADD, TUBA1B, PRKAB1, IFNA1, PRKCG, RELB, H3-3A, TBL1X, ANGPT1, ADCY4, CXCR1, PIK3CG, PDCD1LG2, CSF2, IFNA13, THBS1, CXCR3, IRF9, SH2D1B

Column: 41467_2019_12270_MOESM6_ESM.xlsx-Sheet1-Unnamed_22
Caption: Inhibition of Tumor Recognition, Immune Suppression, Tumor Growth and Core Inhibition meta-modules (Figs. 1, **3**)  Supplementary Data 3
Genes (29): PRKCI, FYN, CLEC2D, RELA, PRKCZ, ADCY5, HLA-DRB5, JAK2, JUN, ITGB5, CXCR2, MRC2, RASSF5, IRF8, ZAP70, IFNA14, CLEC2B, CD274, HDAC3, KLRB1, IL13, STAT3, IFNA13, IRAK3, WASF2, KDM6B, TLR2, TUBA1A, IFNA7

Column: 41467_2019_12270_MOESM6_ESM.xlsx-Sheet1-Unnamed_23
Caption: Inhibition of Tumor Recognition, Immune Suppression, Tumor Growth and Core Inhibition meta-modules (Figs. 1, **3**)  Supplementary Data 3
Genes (27): PDGFB, SPN, LGALS9, JAK3, IRAK1, SUMO1, CD226, MST1, TLR4, MYC, NCOR1, IFNA6, CSF2RB, ADCY6, HLA-DQB1, RELA, C1QC, IL23A, C3, CXCR1, MYH9, KIR2DL3, ULBP2, CLEC2D, LCK, IFNA16, VCAM1

Column: 41467_2019_12270_MOESM6_ESM.xlsx-Sheet1-Unnamed_24
Caption: Inhibition of Tumor Recognition, Immune Suppression, Tumor Growth and Core Inhibition meta-modules (Figs. 1, **3**)  Supplementary Data 3
Genes (27): SHC1, PDK1, S100A9, IFNA5, FOSL1, IRAK1, FN1, VTCN1, TUBA1C, PRKCQ, IFNA17, C1QB, KLRC1, IL18, PLAU, EPAS1, CR1, JAK1, PCNA, KIR2DL1, IFNA10, ADCY7, STAT1, PRKACA, SH3BP2, CTSS, CEACAM8

Column: 41467_2019_12270_MOESM6_ESM.xlsx-Sheet1-Unnamed_25
Caption: Inhibition of Tumor Recognition, Immune Suppression, Tumor Growth and Core Inhibition meta-modules (Figs. 1, **3**)  Supplementary Data 3
Genes (29): C1QA, HDAC11, TUBA3D, IL18R1, JAK3, CREB1, IFNA21, AKT1, NCOR1, TUBA1B, GRB2, ITGAM, CTSG, KLRC3, SHC1, ITGAX, KIR2DL4, IFNA17, FOS, MERTK, PSMD5, CD47, TNFRSF14, IFNA4, KDR, PRKACB, CSF1R, CREBBP, INPP5D

Column: 41467_2019_12270_MOESM6_ESM.xlsx-Sheet1-Unnamed_26
Caption: Inhibition of Tumor Recognition, Immune Suppression, Tumor Growth and Core Inhibition meta-modules (Figs. 1, **3**)  Supplementary Data 3
Genes (27): FOSL2, GRB2, THBS1, IFNA16, ICAM1, TUBB6, VEGFA, HDAC10, PRKACG, KLRC2, IFNB1, TGFBR2, PTPRC, SP1, IFNA21, IL4R, FN1, SIRPA, TNIP2, RILP, P2RY2, SLAMF7, TUBA1A, IL18RAP, ICOSLG, AKT2, ADCY1

Column: 41467_2019_12270_MOESM6_ESM.xlsx-Sheet1-Unnamed_27
Caption: Inhibition of Tumor Recognition, Immune Suppression, Tumor Growth and Core Inhibition meta-modules (Figs. 1, **3**)  Supplementary Data 3
Genes (23): AKT3, PXN, CD48, ITGAX, MMP8, NGF, CREB1, PRKAB1, CSF2RB, CDH1, INHBA, PECAM1, CXCR4, TGFBR1, MYH9, ADCY2, TNIP3, ITGAV, IRAK4, ACTB, ULBP2, SH2D1A, MYD88

Column: 41467_2019_12270_MOESM6_ESM.xlsx-Sheet1-Unnamed_28
Caption: Inhibition of Tumor Recognition, Immune Suppression, Tumor Growth and Core Inhibition meta-modules (Figs. 1, **3**)  Supplementary Data 3
Genes (24): TUBA8, IL12B, FCGR3A, MMP19, FCGR2B, LCP2, KMT2E, ACTA2, CX3CL1, JAK2, ITGAL, MMP25, VAV1, TNIP2, PRMT5, IL4R, ULBP3, INPP5D, PRKAB2, H3C2, ADCY3, LRP1, CSF2RA, IFNA14

Column: 41467_2019_12270_MOESM6_ESM.xlsx-Sheet1-Unnamed_29
Caption: Inhibition of Tumor Recognition, Immune Suppression, Tumor Growth and Core Inhibition meta-modules (Figs. 1, **3**)  Supplementary Data 3
Genes (22): TUBA3D, ULBP1, ITGAM, SUMO2, ADM, ZAP70, PRKAG1, IL12A, PTPN11, HLA-DPB1, CX3CR1, CD1D, H3C3, S1PR5, CD40, PLD1, TNIP3, WAS, MMP11, PLCG1, IFNA6, JAK3

Column: 41467_2019_12270_MOESM6_ESM.xlsx-Sheet1-Unnamed_30
Caption: Inhibition of Tumor Recognition, Immune Suppression, Tumor Growth and Core Inhibition meta-modules (Figs. 1, **3**)  Supplementary Data 3
Genes (24): HCST, IFNG, CD276, IFNGR1, SLC16A8, NCR1, S1PR4, CCL22, TUBB1, TUBB2B, GATA3, PRKAG2, PCNA, CTSL, FGF2, KLRC3, DUSP1, TIMD4, PLAU, PLD2, PLCG2, H3C13, ACTA1, ADCY8

Column: 41467_2019_12270_MOESM6_ESM.xlsx-Sheet1-Unnamed_31
Caption: Inhibition of Tumor Recognition, Immune Suppression, Tumor Growth and Core Inhibition meta-modules (Figs. 1, **3**)  Supplementary Data 3
Genes (22): PIK3CA, IL15, PDGFB, NCR3, S1PR5, IFNGR2, PRKAG3, H3C7, CALR, ADCY9, IFNG, CRP, SYK, KDR, TUBB6, CD47, KLRD1, CD68, TGFB2, CCL24, NFAT5, CD1B

Column: 41467_2019_12270_MOESM6_ESM.xlsx-Sheet1-Unnamed_32
Caption: Inhibition of Tumor Recognition, Immune Suppression, Tumor Growth and Core Inhibition meta-modules (Figs. 1, **3**)  Supplementary Data 3
Genes (23): CXCL1, HLA-E, RUNX1, TUBG2, PIK3CB, C1QC, MME, INPP5D, GSK3A, UBE2I, IL6R, HLA-C, PRKAR1A, TIRAP, HGF, C5, CX3CL1, H3C8, TGFB1, CD1C, NCR2, ARPC3, HLA-DRB3

Column: 41467_2019_12270_MOESM6_ESM.xlsx-Sheet1-Unnamed_33
Caption: Inhibition of Tumor Recognition, Immune Suppression, Tumor Growth and Core Inhibition meta-modules (Figs. 1, **3**)  Supplementary Data 3
Genes (23): PRKAG2, CSF2, STAT5A, PIK3CD, MMP13, TYROBP, TGFBR2, PXN, MAF, PLD1, C1QB, IL3RA, PRKAR1B, CTSB, NCR1, S100A8, H3C15, ARPC2, ITGA4, CASP1, CD1A, LTF, GSK3B

Column: 41467_2019_12270_MOESM6_ESM.xlsx-Sheet1-Unnamed_34
Caption: Inhibition of Tumor Recognition, Immune Suppression, Tumor Growth and Core Inhibition meta-modules (Figs. 1, **3**)  Supplementary Data 3
Genes (23): HLA-DQB2, KIR3DS1, TUBA8, C1QA, PLD2, OSM, HLA-C, BATF, CXCL8, PRKAR2A, JAK2, ITGA5, SMAD2, H3C6, GRB2, TGFBR1, PRKAB2, GNLY, IL1R1, HMGB1, PIK3CG, KIR2DS2, CD8A

Column: 41467_2019_12270_MOESM6_ESM.xlsx-Sheet1-Unnamed_35
Caption: Inhibition of Tumor Recognition, Immune Suppression, Tumor Growth and Core Inhibition meta-modules (Figs. 1, **3**)  Supplementary Data 3
Genes (23): KIR3DS1, SYK, ANGPT1, MYLK2, JAK3, TNFSF8, ITGAM, HLA-E, WAS, IL4R, CTSD, CSF3R, HLA-B, LTF, VAV3, CSK, CYTH1, IL1RAP, H3C12, LCP2, TIMP3, ITGB2, PRKAR2B

Column: 41467_2019_12270_MOESM6_ESM.xlsx-Sheet1-Unnamed_36
Caption: Inhibition of Tumor Recognition, Immune Suppression, Tumor Growth and Core Inhibition meta-modules (Figs. 1, **3**)  Supplementary Data 3
Genes (22): NCR2, H3C10, TUBGCP5, KLRK1, C5AR1, THBD, HIF1A, ITGB3, FOS, TYMP, IL18R1, IRAK4, IFI30, TUBGCP3, JAK1, ADCY1, LAT, TIMP1, HAVCR1, VAV2, HLA-A, LGALS3

Column: 41467_2019_12270_MOESM6_ESM.xlsx-Sheet1-Unnamed_37
Caption: Inhibition of Tumor Recognition, Immune Suppression, Tumor Growth and Core Inhibition meta-modules (Figs. 1, **3**)  Supplementary Data 3
Genes (21): ITGAX, C5AR2, MYD88, PIK3R1, CTSG, PAK1, KLRC2, H3C11, ARPC5, HLA-G, PRKACB, LTF, IL1RN, ADCY2, GAS6, MMP8, TLR2, GSK3A, TIMP2, LGALS1, ITGB2

Column: 41467_2019_12270_MOESM6_ESM.xlsx-Sheet1-Unnamed_38
Caption: Inhibition of Tumor Recognition, Immune Suppression, Tumor Growth and Core Inhibition meta-modules (Figs. 1, **3**)  Supplementary Data 3
Genes (21): SMAD3, MMP9, ARPC4, KIR2DS4, PTPN2, TLR4, EGF, TUBB2B, HLA-F, ADCY3, CD47, CLEC2B, FCER2, PIK3R2, IL1RAP, EGLN1, LY96, MMP10, HLA-C, RAPGEF1, GSK3B

Column: 41467_2019_12270_MOESM6_ESM.xlsx-Sheet1-Unnamed_39
Caption: Inhibition of Tumor Recognition, Immune Suppression, Tumor Growth and Core Inhibition meta-modules (Figs. 1, **3**)  Supplementary Data 3
Genes (21): CD163, KIR2DS2, SUMO4, HLA-E, ADCY8, JAK1, PCNA, NOS2, MAPK12, FOS, TYMP, GRB2, LTB, PLD1, P2RY2, GATA1, CXCR1, MMP7, SLC3A2, TNFRSF1B, TIRAP
